Source: Rummagene, which extracts columns of genes from supplementary tables. Genes are given as human symbols even where the study used another organism, and not in the table's order.

Genes (168): ABCA13 ABCC6 ADAM32 ADAMTS17 ADGRG2 ADH1C AGTR2 AOC1 ASTN1 ATP2B3 AZGP1 BTNL9 C4BPA CA8 CABCOCO1 CCKBR CCL11 CCL19 CD3D CD79A CD8A CDKN2A CFAP300 CFB CHL1 CIMIP2C CLDN6 COL9A3 CRISP3 CTLA4 CXCL10 CXCL11 CXCL13 CXCL5 CXCL9 CXCR3 CXCR6 DCAF12L1 DHRS2 DMBT1 DNAH2 DPP10 DRC11 DRD2 DUOX1 DUOX2 DUOXA1 DYDC2 EDN3 ENPP3 ERICH3 ERP27 FABP6 FAM181B FAM3D FCER1A FCRL5 FCRLA FGF9 FRMPD1 GABRA3 GAL3ST3 GBP5 GJB6 GPR158 GZMB GZMH HABP2 HIF3A HOXB9 HP HPR ICOS IFNG IGFBPL1 IGLON5 IRF4 JCHAIN KCNJ15 KCNJ4 KCNK15 KCNT1 KLK8 KLRD1 KRT79 LAG3 LBP LRRC10B LRRN2 LTF LYPD2 MAG MAGEA4 MAGEA9B MAT1A MS4A1 MS4A8 MUC15 MUC4 MUCL1 MYT1 MZB1 NFE2 NOVA1 NUPR2 NXF2 ONECUT3 OXGR1 PAK5 PCK1 PCSK1N PDCD1 PI3 PKP1 PLA2G2D PLA2G4F PLAAT1 PNMA3 PNMA6A POU2AF1 POU2F3 PPARGC1A PRAP1 PRSS50 PTPRT RASL11B RHCG RNF182 RSPO4 RXRG SAA1 SAA2 SCGB1D4 SCGB2A2 SCNN1B SCNN1G SCTR SEMA6D SERPINA3 SFRP5 SIRPG SIT1 SLAMF7 SLC19A3 SLC38A3 SLC7A4 SNTN SPAG17 SST STRA8 SYN2 SYT7 TCF15 TIGIT TMED7-TICAM2 TMEM190 TNFRSF17 TRIM17 TRIM29 TRIM58 TUBB2B UMODL1 USH1C WDR86 WFDC2 ZIC2 ZIC5 ZNF418
Column: 12672_2022_528_MOESM15_ESM.docx-0-gene
Caption: Supplementary file15 (DOCX 49 KB) Table S4. Differentially expressed genes in TCGA-UCEC cohort between LRP2 mutation and non-mutation

Paper: PMC9283634
